Gene lists read by software from the paper's tables and supplementary files (Rummagene). Names were converted to human gene symbols, whatever the organism studied; row order is not kept.

Genes (14): ALDOC, CKB, DPYSL2, GAPDH, GDI2, GFAP, GNAO1, GRHPR, IMMT, MAP2K1, NDUFS3, QDPR, SIRT2, VCP
Column: v1.xml-TABLE_3-PROTEIN

Paper: PMC3119855
